Paper: PMC6203201 (part 2 of 2)
Source: Rummagene, which extracts columns of genes from supplementary tables. Genes are given as human symbols even where the study used another organism, and not in the table's order.

Column: 13059_2018_1551_MOESM3_ESM.xls-Table_S5_csv-Unnamed_3
Caption: encoded within 1218 genes, with differential expression between proliferating and 7dCI fibroblasts (Additional file **3**)  Alternative isoform use with quiescence. (XLS 1401 kb)
Genes (1157): AAAS, ABCC3, ABCC5, ABCC6, ABCD3, ABHD10, ABHD3, ABR, ACIN1, ACOT11, ACOT9, ACP1, ACSF2, ACTR1A, ACTR6, ADAM10, ADAM33, ADAMTS12, ADARB1, ADAT2, ADCY9, ADD1, ADGRD1, ADI1, ADPGK, AGAP1, AGAP3, AGBL3, AGPAT1, AIG1, AK2, AK4, AKR1C1, AKR1C2, AKT2, ALDH3A2, ALDH7A1, ALPK1, ALPK2, ALS2, AMZ2, ANAPC5, ANKFY1, ANKRD17, ANKRD29, ANKRD36, ANKS6, ANKZF1, ANO6, ANP32A, ANTXR1, ANXA1, ANXA11, ANXA2, AOPEP, AOX1, APBA2, AQR, AR, ARGLU1, ARHGAP21, ARHGAP24, ARHGAP26, ARHGEF2, ARHGEF3, ARID3A, ARIH2, ARL5A, ARL6IP6, ARMC8, ARMCX4, ARPC2, ARRB1, ARSK, ASCC2, ASPH, ASXL1, ATAD3B, ATAD5, ATF6, ATG3, ATG4B, ATP2A2, ATP2B1, ATP5F1C, ATP6AP1, ATP6V0B, ATP8B4, ATXN1, ATXN2L, B4GALT4, BAG6, BATF3, BBIP1, BBLN, BCAR3, BCL6, BCS1L, BEND6, BET1, BFAR, BICD1, BID, BIN3, BOC, BOD1L1, BRAT1, BRCA1, BSDC1, BTRC, C17orf67, C19orf25, C1GALT1, C6orf132, C6orf89, C9orf85, CALCOCO2, CALD1, CAMK1D, CAPN2, CAPN5, CAPN7, CASC3, CASK, CAST, CAT, CAVIN3, CC2D1B, CC2D2A, CCAR2, CCBE1, CCDC102B, CCDC25, CCDC32, CCDC40, CCDC50, CCDC80, CCNC, CCNH, CD44, CD46, CD81, CD99, CDADC1, CDC14B, CDC16, CDC42SE1, CDC42SE2, CDCA3, CDK12, CDK5RAP1, CDK5RAP2, CDV3, CEBPZOS, CENPV, CEP89, CERS5, CHEK2, CHM, CHORDC1, CHRM2, CHTOP, CIAO1, CIITA, CIRBP, CISD2, CKAP5, CLDN4, CLEC16A, CLEC2B, CLK3, CMBL, CNIH4, CNOT2, CNTLN, COA4, COA5, COBLL1, COG4, COL18A1, COL24A1, COL3A1, COMMD2, COMTD1, COPRS, COPS7B, COTL1, COX7A2L, CRAT, CRBN, CREM, CRTC1, CRYAB, CRYZ, CSMD2, CTDSP1, CTNNBIP1, CTPS2, CTSC, CTTN, CUX1, CWF19L1, CYBRD1, CYLD, DCBLD1, DCLK1, DCN, DDA1, DDX39A, DDX56, DDX60L, DEAF1, DECR1, DEF8, DENND5B, DERL2, DGKE, DGLUCY, DHODH, DHX15, DHX30, DIMT1, DIP2C, DIS3, DLC1, DLG3, DMAC1, DMXL2, DNAJA4, DNAJB11, DNAJC19, DNAL1, DNALI1, DNM2, DNM3, DNMBP, DNPEP, DOCK5, DOK6, DPH3, DPH7, DPP9, DPY19L2, DPY19L4, DPYD, DPYSL3, DST, DTNB, DUOX2, DUSP22, DUSP3, DYNLL1, EBAG9, ECHDC1, ECHDC2, ECI2, EEF1A1, EFEMP2, EIF1AY, EIF1B, EIF2AK2, EIF3I, EIF3K, EIF4G1, EIF4H, ELMO1, ELN, EMP1, ENAH, ENDOV, ENGASE, ENO1, ENTR1, ENY2, EPB41L2, EPB41L5, EPHB1, EPS8L2, ERCC1, ERCC6L2, ERMARD, EVC, EVL, EXD3, EXOC1, EXOC3, EXOC4, EXOC7, EXOG, EXOSC2, EXOSC4, EXOSC8, EXOSC9, EXT1, EZH1, FAF2, FAH, FAHD1, FAM111A, FAM120AOS, FAM13A, FAM149B1, FAM177A1, FAM20C, FAM229B, FAM76B, FARP2, FASTKD1, FAT2, FAXDC2, FBLIM1, FBLN1, FBLN5, FBN1, FBRSL1, FBXL5, FBXO5, FBXW2, FCHSD1, FDPS, FEZ1, FGF1, FILIP1L, FKBP4, FKBP8, FKBP9, FLNB, FLOT1, FLRT2, FOCAD, FOXK2, FPGS, FRMD4A, FRMD6, FSTL1, FTH1, FUBP1, FUNDC2, FUS, FXR1, G3BP1, GAA, GABPB1, GALNT16, GAPDH, GAS6, GATB, GEMIN4, GET1, GFM1, GFM2, GGA1, GGA2, GGPS1, GLDN, GLI3, GLIPR2, GLOD4, GLS, GLT8D2, GLUL, GMPS, GNAS, GNL1, GPAA1, GPALPP1, GPBP1L1, GPC1, GPNMB, GPR107, GPT2, GRAMD1B, GRAMD2B, GRIN3A, GRK3, GRK4, GRN, GRTP1, GSDMB, GSDMD, GSK3B, GSTM3, GSTO1, GTF2IRD2, GTPBP3, GTPBP4, H4C16, HABP4, HAUS8, HBP1, HBS1L, HCFC2, HDAC1, HDAC5, HDAC8, HDAC9, HDGFL2, HEBP2, HECW1, HERC2, HIP1R, HMGB1, HMGB3, HMGCL, HMGN2, HNRNPC, HNRNPD, HNRNPH1, HNRNPH3, HNRNPM, HPS1, HPS4, HRAS, HS1BP3, HSBP1, HSP90AA1, HSPA14, HSPA4, IDH3A, IDUA, IER2, IFI16, IFT25, IFT27, IL11, IL17RB, IL1R1, IL21R, IL33, IMP4, INF2, INHBE, INO80E, INPP4B, INTS3, INTS4, IPO7, ITFG2, ITGB1, ITGB1BP1, ITPKB, ITSN1, IVD, JHY, JKAMP, KATNIP, KCNAB2, KCNMA1, KCNS3, KCTD15, KCTD3, KCTD9, KDM1A, KDM3A, KHNYN, KIAA0513, KIAA0825, KIAA0930, KIAA1217, KIAA1549, KIDINS220, KIF13A, KIF17, KIF6, KLF13, KLHL7, KMT5B, KRABD4, KRT7, KXD1, LAMB1, LAMP2, LAMTOR1, LARGE1, LARP1B, LAS1L, LETM2, LETMD1, LGALS1, LGALS8, LIG4, LIMA1, LIMK2, LIMS1, LMBR1L, LMNA, LPAR6, LPCAT3, LPIN1, LRP1, LRRC41, LRRFIP2, LSM5, LTAP1, LTBP3, LTO1, LUC7L, LUC7L3, MACROH2A1, MADD, MAF1, MAGOHB, MALT1, MAP3K12, MAP3K8, MAP4, MAPK3, MAPK8, MAPKAP1, MARCHF5, MARCHF6, MARF1, MASP1, MAST4, MATR3, MBD5, MCC, MCCC2, MCM4, MCM7, MCU, MCUR1, MDGA1, MED13L, MEF2D, MEGF6, MELTF, MFF, MFN1, MGAT1, MGLL, MICALL1, MIMS2, MKKS, MKLN1, MLLT11, MLST8, MLX, MMS19, MNT, MON2, MORC2, MORF4L2, MPC2, MPRIP, MR1, MRPL27, MRPL37, MRPL50, MRPL55, MRPS11, MRPS18B, MRPS18C, MRPS30, MRRF, MRTFA, MSI2, MSL3, MSRB3, MSS51, MTA3, MTCH2, MTREX, MTX1, MVB12B, MVD, MYBL1, MYLK, MYO10, MYO15B, N4BP1, NAA15, NAA38, NAALADL2, NABP1, NADSYN1, NAGK, NASP, NAV2, NCAPD3, NCOR1, NCOR2, NDUFA10, NDUFAF6, NDUFB4, NDUFS2, NECAP1, NEDD4, NFE2L1, NFKBID, NHERF2, NHP2, NIBAN2, NIM1K, NISCH, NIT2, NKTR, NLN, NLRC5, NLRX1, NME6, NNMT, NOP16, NPEPPS, NPM1, NPRL3, NR1H3, NRG1, NRSN2, NTNG1, NTPCR, NUB1, NUCB2, NUDT1, NUDT16, NUDT4, NUDT5, NUMA1, NUMB, NUTF2, NXF1, OAS2, OAS3, OAZ1, OBSCN, OLFM2, OPTN, ORC2, ORMDL1, OSMR, OSR2, PAAF1, PABPC1L, PAICS, PAM, PANK2, PAPOLA, PAPOLG, PARD3, PARP9, PAXBP1, PBRM1, PBX1, PCDH7, PCDH9, PCNA, PCNT, PCOLCE, PDCD6IP, PDE4DIP, PDE5A, PDE7B, PDHA1, PDHB, PDXDC1, PDXK, PELI2, PES1, PEX1, PFKP, PFN1, PGM3, PHF19, PHF21A, PHIP, PIAS1, PIGF, PIGG, PIGH, PIGO, PIGP, PIH1D1, PIK3C3, PIN4, PIP4P1, PKP4, PLAGL1, PLCD4, PLCXD1, PLD1, PLEC, PLEKHA5, PLEKHA6, PLK1, PLXDC2, PML, PMP22, PNKD, PNPLA4, PODNL1, POLA2, POLE2, POLR2E, POLR3D, POLR3H, POMGNT1, POMT2, POU6F1, PPID, PPM1A, PPM1F, PPP2R1A, PPP2R2A, PPP2R2D, PPP2R5C, PPP3CB, PPP4R1, PPP5C, PPP6R3, PRCP, PRDM2, PRDM8, PREP, PREPL, PRIMPOL, PRKAR1B, PRKCE, PRKG1, PRMT2, PRPF39, PRPSAP1, PRR16, PRR3, PRRX1, PRSS23, PRTG, PSG5, PSMA5, PSMA7, PSMB7, PSMC1, PSMC2, PSMD12, PSMD3, PSMD6, PSMG4, PTAR1, PTGR1, PTGS1, PTK7, PTMS, PTP4A1, PTP4A2, PTPA, PTPRK, PTPRQ, PTS, PWWP2A, PXN, PYGL, PYROXD1, QRICH1, QTMAN, RAB31, RABGAP1L, RABL2B, RAI14, RALGPS2, RAP1A, RAPGEF3, RARS1, RASSF1, RBBP4, RBFOX2, RBM17, RBM19, RBM25, RBM28, RBM39, RBM4B, RBMX2, RBSN, RCAN1, RCOR3, RECK, RECQL4, RER1, REV3L, RFXANK, RHBDF1, RHD, RHOBTB2, RHOBTB3, RIN2, RIN3, RIPOR1, RMI2, RNF135, RNF20, RNF213, RNF34, RPL10A, RPL14, RPL15, RPL19, RPL22, RPL27, RPL28, RPL29, RPL30, RPL31, RPL34, RPL37, RPL37A, RPL41, RPL6, RPL7, RPL8, RPL9, RPLP0, RPS12, RPS14, RPS18, RPS23, RPS24, RPS25, RPS27, RPS27A, RPS27L, RPS4X, RPS6, RPS9, RSRC1, RTKN, RTN3, RTRAF, RUFY3, RUNX1T1, RUSC1, RUVBL1, RWDD1, S100A3, SACS, SAP30L, SARS1, SAV1, SAXO6, SCAF11, SCAMP3, SCG5, SCLT1, SCN5A, SDC2, SEC61A1, SEC61A2, SEMA4D, SEPTIN11, SEPTIN2, SEPTIN4, SEPTIN6, SEPTIN9, SERHL2, SERPINE2, SERPINF1, SETDB2, SF1, SF3A3, SF3B1, SFPQ, SFSWAP, SFXN1, SGCD, SGMS1, SGSH, SGTB, SH3BGRL, SH3BP2, SH3GLB1, SH3GLB2, SH3KBP1, SH3PXD2A, SHISA5, SHMT2, SHROOM3, SIAE, SIL1, SIM1, SIN3B, SIRAL2, SIVA1, SKIC2, SKIC3, SLC13A3, SLC17A9, SLC25A14, SLC27A1, SLC29A1, SLC2A13, SLC2A9, SLC30A5, SLC30A9, SLC35G1, SLC38A10, SLC39A1, SLC3A2, SLC41A1, SLC6A16, SLC6A6, SLC7A7, SLC7A8, SLCO3A1, SLFN11, SLIT3, SMAD6, SMARCA2, SMARCC2, SMARCD3, SMC1A, SMG7, SMIM11, SMURF2, SMYD3, SNAP23, SNAPC3, SNRNP200, SNRNP70, SNRPA, SNRPA1, SNRPG, SNU13, SNX1, SNX32, SNX8, SORBS2, SORBS3, SP1, SP110, SPAG9, SPIDR, SPON2, SPTAN1, SPTBN1, SPTLC1, SREBF1, SREK1, SRP54, SRRM1, SRSF11, SRSF3, SRSF4, SRSF5, SRSF6, SRSF7, SRSF9, SSB, SSBP3, SSR2, SSX2IP, ST6GALNAC4, ST6GALNAC5, ST7L, ST8SIA2, STAMBP, STAMBPL1, STK24, STK25, STK3, STRA6, STX8, STXBP4, SUCO, SUFU, SUGP2, SUGT1, SVIL, SVIP, SYNE1, SYNGR1, SYNGR2, SYNJ2, SYNPO, SYNPO2, SYNPO2L, SYT15, SYTL2, SZT2, TACC1, TADA1, TAF8, TAGLN2, TANK, TARBP1, TBC1D8, TBC1D8B, TBL1X, TBX1, TBX3, TCAIM, TCEA1, TCF3, TCP11L1, TDG, TDP1, TERF1, TEX2, TFAP4, TFDP1, TGFBI, THBS1, THBS2, THG1L, TIAL1, TIMM17A, TIMM50, TIMP1, TJP2, TK1, TLN2, TMCO1, TMEM140, TMEM167A, TMEM18, TMEM230, TMEM245, TMEM248, TMEM41B, TMEM45A, TMEM59, TMEM80, TMEM87A, TMEM8B, TMEM98, TMX3, TNFRSF11B, TNFSF4, TNRC6B, TOR1AIP1, TOX4, TP53BP1, TPGS2, TPM1, TPM2, TPM3, TPST1, TRA2A, TRA2B, TRAPPC12, TRDMT1, TRIM14, TRIM38, TRIO, TRMT1L, TRMU, TRNAU1AP, TRPM4, TSC22D1, TSC22D2, TSLIG1, TSNARE1, TSPAN9, TSR1, TTC13, TTC7B, TTLL7, TUBB6, TUBGCP3, TUBGCP4, TWF1, TWIST1, TXLNA, TXNL1, U2AF1, U2AF2, UAP1, UBA5, UBB, UBE2D3, UBE2G2, UBE2I, UBE2J2, UBE2V2, UBE3A, UBE3B, UBL5, UBN1, UBTF, UCK2, UFD1, UMPS, UNC79, UNG, UNK, UNKL, UPF1, UQCRC2, USB1, USP15, USP22, USP24, USP3, USP47, USP7, UTP6, VCAN, VDAC3, VEGFA, VEZT, VIT, VPS13D, VPS26A, VPS26C, VPS28, VPS45, VSIR, VSTM4, WARS1, WASF1, WDR11, WDR19, WDR26, WDR46, WIPI2, WIZ, WRAP53, WSB2, WTIP, WWC3, WWTR1, XPO1, XPO6, XRCC3, XXYLT1, YARS1, YBX3, YIF1B, YME1L1, YPEL4, YTHDC1, YY1, ZBTB44, ZCCHC10, ZCCHC8, ZDHHC3, ZEB1, ZFAND5, ZFTRAF1, ZFYVE16, ZFYVE27, ZHX3, ZNF212, ZNF263, ZNF266, ZNF280D, ZNF283, ZNF302, ZNF326, ZNF333, ZNF346, ZNF423, ZNF43, ZNF44, ZNF451, ZNF483, ZNF606, ZNF706, ZRANB2, ZRANB3

Column: 13059_2018_1551_MOESM5_ESM.xlsx-Skipped_Exon-Unnamed_1
Caption: and quiescent fibroblasts, we applied the rMATS computational algorithm [31–33] (Fig. 2a, Additional file **5**)  Alternative splicing with quiescence. (XLSX 136 kb)
Genes (229): ACIN1, ACTN1, ADD3, ANXA2, APH1A, APLP2, ARL4A, ASXL1, ATP2B4, ATP5F1C, ATP5MK, AURKA, BCLAF1, BMP1, BPTF, CACNA1C, CALD1, CAST, CCNL2, CCT4, CD44, CD58, CDC42BPB, CDK10, CDKL3, CEMIP, CEP152, CHD3, CLDND1, CLK1, CLTC, COA4, COG4, COL6A3, COPB2, CRISPLD2, CSDE1, CSNK1D, CSNK1G3, DAB2, DCAF15, DCUN1D5, DDX39A, DDX5, DEF8, DHODH, DNAJC8, DPP9, DTWD1, EFHD2, EIF4A2, EIF4G2, EIF4H, ELMOD3, ELN, EMP3, ENPP2, ERP29, ETFA, EVC, EXOC7, FAAP20, FANCL, FAT1, FBLN2, FGFR1, FHL1, FKBP10, FKBP7, FLNA, FN1, GAS6, GLIPR2, GPX8, GSTM5, HDLBP, HM13, HNRNPC, HNRNPD, HNRNPDL, HNRNPH1, HNRNPH3, HPS1, IL6ST, ILF3, ITGB1BP1, ITM2C, ITPRID2, KCTD9, KIAA1191, KIF13A, KIF17, KTN1, LAMA2, LAMP2, LGALS1, LMO7, LTBP3, LUC7L, MAGOHB, MAP4, MAP4K4, MAPKAPK5, MASP1, MBNL1, MEGF6, METTL15, MGAT1, MPRIP, MRPL55, MSRB3, MTA1, MTCL1, MTFR1L, MYL6, MYLK, NAB2, NABP1, NAV3, NFASC, NID2, NQO1, NT5E, NUMB, OSR2, PAM, PARD3, PBRM1, PCK2, PEA15, PIGT, PLCD3, PLEKHM2, PLSCR1, POSTN, PPDPF, PPFIA1, PPM1A, PPP2R2D, PPP3CB, PQBP1, PRKDC, PRMT2, PRPF39, PTGR1, PTPN13, PXN, RAI14, RALGPS2, RBM39, REV3L, RFX1, RGS5, RPAIN, RPS2, RPS24, RPS9, RTN3, S100A4, SCAF11, SEC31A, SELENOP, SEPTIN11, SF3B1, SFXN5, SGSH, SH3BGRL, SHC1, SLAIN2, SLC12A8, SLMAP, SMIM7, SNAP23, SNRNP70, SNRPA1, SNRPB, SNU13, SNX14, SPATS2L, SPIRE2, SPTAN1, SREBF1, SREK1, SRP9, SRRM1, SRRT, SRSF11, SRSF2, SRSF3, SRSF6, SRSF7, SSBP3, SSC5D, SSR4, STAT6, STK25, TBX3, TIAL1, TKT, TM7SF3, TMEM184B, TMEM219, TNC, TPM1, TPT1, TRA2A, TRIM14, TSPO, TUBB6, TWF1, UAP1, UBE2G2, UBE4B, UBQLN1, UBTF, UHRF2, UNKL, UQCRH, UROS, VCAN, VEZT, WAC, WARS1, WIPF1, WNK1, YIPF3, ZCCHC8, ZDHHC3, ZNF207

Column: 13059_2018_1551_MOESM5_ESM.xlsx-Skipped_Exon-Unnamed_2
Caption: and quiescent fibroblasts, we applied the rMATS computational algorithm [31–33] (Fig. 2a, Additional file **5**)  Alternative splicing with quiescence. (XLSX 136 kb)
Genes (230): ACIN1, ACTN1, ADD3, ANXA2, APH1A, APLP2, ARL4A, ASXL1, ATP2B4, ATP5F1C, ATP5MK, AURKA, BCLAF1, BMP1, BPTF, CACNA1C, CALD1, CAST, CCNL2, CCT4, CD44, CD58, CDC42BPB, CDK10, CDKL3, CEMIP, CEP152, CHD3, CLDND1, CLK1, CLTC, COA4, COG4, COL6A3, COPB2, CRISPLD2, CSDE1, CSNK1D, CSNK1G3, DAB2, DCAF15, DCUN1D5, DDX39A, DDX5, DEF8, DHODH, DNAJC8, DPP9, DTWD1, EFHD2, EIF4A2, EIF4G2, EIF4H, ELMOD3, ELN, EMP3, ENPP2, ERP29, ETFA, EVC, EXOC7, FAAP20, FANCL, FAT1, FBLN2, FGFR1, FHL1, FKBP10, FKBP7, FLNA, FN1, GAS6, GLIPR2, GPX8, GSTM5, HDLBP, HM13, HNRNPC, HNRNPD, HNRNPDL, HNRNPH1, HNRNPH3, HPS1, IL6ST, ILF3, ITGB1BP1, ITM2C, ITPRID2, KCTD9, KIAA1191, KIF13A, KIF17, KTN1, LAMA2, LAMP2, LGALS1, LMO7, LTBP3, LUC7L, MAGOHB, MAP4, MAP4K4, MAPKAPK5, MASP1, MBNL1, MEGF6, METTL15, MGAT1, MPRIP, MRPL55, MSRB3, MTA1, MTCL1, MTFR1L, MYL6, MYLK, NAB2, NABP1, NAV3, NDUFB8, NFASC, NID2, NQO1, NT5E, NUMB, OSR2, PAM, PARD3, PBRM1, PCK2, PEA15, PIGT, PLCD3, PLEKHM2, PLSCR1, POSTN, PPDPF, PPFIA1, PPM1A, PPP2R2D, PPP3CB, PQBP1, PRKDC, PRMT2, PRPF39, PTGR1, PTPN13, PXN, RAI14, RALGPS2, RBM39, REV3L, RFX1, RGS5, RPAIN, RPS2, RPS24, RPS9, RTN3, S100A4, SCAF11, SEC31A, SELENOP, SF3B1, SFXN5, SGSH, SH3BGRL, SHC1, SLAIN2, SLC12A8, SLMAP, SMIM7, SNAP23, SNRNP70, SNRPA1, SNRPB, SNU13, SNX14, SPATS2L, SPIRE2, SPTAN1, SREBF1, SREK1, SRP9, SRRM1, SRRT, SRSF11, SRSF2, SRSF3, SRSF6, SRSF7, SSBP3, SSC5D, SSR4, STAT6, STK25, TBX3, TIAL1, TKT, TM7SF3, TMEM184B, TMEM219, TNC, TPM1, TPT1, TRA2A, TRIM14, TSPO, TUBB6, TWF1, UAP1, UBE2G2, UBE4B, UBQLN1, UBTF, UHRF2, UNKL, UQCRH, UROS, VCAN, VEZT, WAC, WARS1, WIPF1, WNK1, YIPF3, ZCCHC8, ZDHHC3, ZNF207, ZNHIT3

Column: 13059_2018_1551_MOESM5_ESM.xlsx-Retained_Intron-Unnamed_1
Caption: and quiescent fibroblasts, we applied the rMATS computational algorithm [31–33] (Fig. 2a, Additional file **5**)  Alternative splicing with quiescence. (XLSX 136 kb)
Genes (160): ABHD17A, ACADVL, AKR1B1, AKR1C2, AKT2, ANAPC5, ANKZF1, ARHGAP21, ATF4, ATP6V0B, BCKDK, BDH2, BRAT1, BRD2, C1orf174, CAPN2, CD55, CDC42SE1, CDK5RAP3, CENPT, CFB, CHCHD7, CHTOP, CIRBP, CLK3, CNBP, COG4, COPS5, CXXC1, DCAF13, DDX17, DDX24, DDX39A, DDX39B, DDX3Y, DDX5, DGKA, ECI2, EMG1, EWSR1, EXOC3, EXOSC8, EXOSC9, FBXO9, FLOT1, FN1, FTH1, GNPTG, GPS2, GTPBP4, GUK1, HMGN1, HNRNPH1, HSPA9, IDH3B, IDH3G, IDI1, IL17RC, ILF3, ITPRID2, JMJD8, KLHL21, LAMB2, LDLRAP1, LRP1, LZTR1, MAEA, MAGOHB, MAT2A, MCM7, MCRS1, MED17, METTL17, MFF, MICAL1, MINK1, MLX, MRPS22, MTX1, NAGK, NAPRT, NARF, NCK1, NFATC4, NGDN, NIT2, NOP53, NPAS2, NR2C2, NUBP2, NXF1, OGT, ORC2, ORMDL1, OS9, OSGEPL1, PCSK7, PEX1, PFKM, PHIP, PNISR, PNP, PNPT1, POLR2I, PPME1, PPP2R1B, PPP2R2A, PRMT5, PRP4K, PRPF39, PSMA1, PSMB8, PSMC1, PTPRM, QRICH1, RACK1, RANBP1, RBM25, RBM3, RBM39, RBM6, RNF123, RPL10A, RPP30, RPS16, RPS9, RSRC2, SCARB1, SEC24C, SELENBP1, SELENOP, SKIC2, SLC17A9, SLC25A14, SLC25A3, SLC5A6, SMTN, SRRM1, SRSF5, SRSF7, STAT2, STAT6, TAMM41, TCF4, TGFB1I1, TGFBI, TIAL1, TPM1, TRNAU1AP, TSPAN31, TUBGCP4, U2AF1, UBL5, VPS28, WDR11, WDR45, WDR46, WDR6, YBX3, ZNF655

Column: 13059_2018_1551_MOESM5_ESM.xlsx-Retained_Intron-Unnamed_2
Caption: and quiescent fibroblasts, we applied the rMATS computational algorithm [31–33] (Fig. 2a, Additional file **5**)  Alternative splicing with quiescence. (XLSX 136 kb)
Genes (162): ABHD17A, ACADVL, AKR1B1, AKR1C2, AKT2, ANAPC5, ANKZF1, ARHGAP21, ATF4, ATP6V0B, BCKDK, BDH2, BRAT1, BRD2, C1orf174, CAPN2, CD55, CDC42SE1, CDK5RAP3, CENPT, CFB, CHCHD7, CHTOP, CIRBP, CLK3, CNBP, COG4, COPS5, CXXC1, DCAF13, DDX17, DDX24, DDX39A, DDX39B, DDX3Y, DDX5, DGKA, ECI2, EMG1, EWSR1, EXOC3, EXOSC8, EXOSC9, FBXO9, FLOT1, FN1, FTH1, GNPTG, GPS2, GTPBP4, GUK1, HMGN1, HNRNPH1, HSPA9, IDH3B, IDH3G, IDI1, IL17RC, ILF3, ITPRID2, JMJD8, KLHL21, LAMB2, LDLRAP1, LRP1, LZTR1, MAEA, MAGOHB, MAT2A, MCM7, MCRS1, MED17, METTL17, MFF, MICAL1, MINK1, MLX, MRPS22, MTX1, NAGK, NAPRT, NARF, NCK1, NFATC4, NGDN, NIT2, NOL12, NOP53, NPAS2, NR2C2, NUBP2, NXF1, OGT, ORC2, ORMDL1, OS9, OSGEPL1, PCSK7, PEX1, PFKM, PHIP, PNISR, PNP, PNPT1, POLR2I, PPME1, PPP2R1B, PPP2R2A, PRMT5, PRP4K, PRPF39, PSMA1, PSMB8, PSMC1, PTPRM, QRICH1, RACK1, RANBP1, RBM25, RBM3, RBM39, RBM6, RNF123, RPL10A, RPP30, RPS16, RPS9, RSRC2, SCARB1, SEC24C, SELENBP1, SELENOP, SKIC2, SLC17A9, SLC25A14, SLC25A3, SLC5A6, SMTN, SOD2, SRRM1, SRSF5, SRSF7, STAT2, STAT6, TAMM41, TCF4, TGFB1I1, TGFBI, TIAL1, TPM1, TRNAU1AP, TSPAN31, TUBGCP4, U2AF1, UBL5, VPS28, WDR11, WDR45, WDR46, WDR6, YBX3, ZNF655

Column: 13059_2018_1551_MOESM5_ESM.xlsx-Mutually_Exclusive-Unnamed_1; 13059_2018_1551_MOESM5_ESM.xlsx-Mutually_Exclusive-Unnamed_2
Caption: and quiescent fibroblasts, we applied the rMATS computational algorithm [31–33] (Fig. 2a, Additional file **5**)  Alternative splicing with quiescence. (XLSX 136 kb)
Genes (24): ACP1, ACTN1, ANXA2, CHN1, COL6A3, FKBP10, FLOT2, FYN, ITGB1BP1, LGALS1, MACROH2A1, MAP4K4, MSRB3, PILRB, PPP2R5C, RBM23, RBPMS, SH3KBP1, SMIM11, SSBP3, TACC1, TNC, TPM1, TPM2

Column: 13059_2018_1551_MOESM5_ESM.xlsx-A5SS-Unnamed_1
Caption: and quiescent fibroblasts, we applied the rMATS computational algorithm [31–33] (Fig. 2a, Additional file **5**)  Alternative splicing with quiescence. (XLSX 136 kb)
Genes (40): ABHD3, ADD1, AFF2, AKR1B1, BANP, BDH2, CALD1, CIT, CTSL, DCUN1D4, DDX5, DGLUCY, EIF4G2, ENTPD4, FAM193B, FKBP10, HMGN3, HNRNPC, HNRNPH3, KAT2A, LAS1L, MTX1, MYL6, NABP1, NOP56, OS9, PARK7, PAXBP1, PLSCR3, PPP1R12A, RECQL4, RPS12, SERHL2, SLC17A9, SMARCC2, TIA1, TPM1, UBAP2L, UBQLN1, YIPF3

Column: 13059_2018_1551_MOESM5_ESM.xlsx-A5SS-Unnamed_2
Caption: and quiescent fibroblasts, we applied the rMATS computational algorithm [31–33] (Fig. 2a, Additional file **5**)  Alternative splicing with quiescence. (XLSX 136 kb)
Genes (39): ABHD3, ADD1, AFF2, AKR1B1, BANP, BDH2, CALD1, CIT, CTSL, DCUN1D4, DDX5, DGLUCY, EIF4G2, ENTPD4, FAM193B, FKBP10, HMGN3, HNRNPC, HNRNPH3, KAT2A, LAS1L, MTX1, MYL6, NABP1, NOP56, OS9, PARK7, PAXBP1, PPP1R12A, RECQL4, RPS12, SERHL2, SLC17A9, SMARCC2, TIA1, TPM1, UBAP2L, UBQLN1, YIPF3

Column: 13059_2018_1551_MOESM5_ESM.xlsx-A3SS-Unnamed_1; 13059_2018_1551_MOESM5_ESM.xlsx-A3SS-Unnamed_2
Caption: and quiescent fibroblasts, we applied the rMATS computational algorithm [31–33] (Fig. 2a, Additional file **5**)  Alternative splicing with quiescence. (XLSX 136 kb)
Genes (21): APRT, CCDC125, DDX39A, FUBP1, HGF, HNRNPC, ITGB1BP1, KLC1, MYL6, NAGK, PFDN5, PSAP, RPLP0, SHMT2, SLC12A6, SNX5, SRSF5, THY1, TIAL1, WSB1, ZSCAN21
